Paper: PMC12299562
Source: Rummagene, which extracts columns of genes from supplementary tables. Genes are given as human symbols even where the study used another organism, and not in the table's order.

Column: pathogens-14-00664.nxml-Table_1-Subtype_ST
Genes (6): ST7, DENND2B, CRYBG1, SDCBP, MMP11, CD82
